Gene lists read by software from the paper's tables and supplementary files (Rummagene). Names were converted to human gene symbols, whatever the organism studied; row order is not kept.

Genes (5): TLR2 GAPDH PDLIM7 BCR PGK1
Column: ofz317_suppl_supplementary_material.docx-0-Primer
Caption: acid (DNA) extracted from whole blood and using TaqMan-based quantitative PCR (qPCR) for BALF5 (**Supplementary Table S1**)  Click here for additional data file

Paper: PMC6736073
